Gene lists read by software from the paper's tables and supplementary files (Rummagene). Names were converted to human gene symbols, whatever the organism studied; row order is not kept.

Genes (77): ABL1, ANXA1, AREG, CA9, CCN1, CD160, CD207, CD27, CD48, CD70, CEACAM1, CEACAM5, CPE, CRNN, CTSV, CXCL13, DLL1, EGF, EPHA2, ERBB2, ERBB3, ERBB4, ESM1, FADD, FASLG, FCRLB, FGFBP1, FLT4, FOLR1, FOLR3, FURIN, GPC1, GPNMB, GZMB, GZMH, HGF, ICOSLG, IFNGR1, IGF1R, IL6, ITGAV, ITGB5, KITLG, KLK11, KLK13, LY9, LYN, LYPD3, MIA, MSLN, NECTIN4, PODXL, PPY, RET, RSPO3, S100A11, S100A4, SCAMP3, SDC1, SEZ6L, SPARC, TCL1A, TFPI2, TGFA, TGFBR2, TLR3, TNFRSF19, TNFRSF4, TNFRSF6B, TNFSF10, TNFSF13, TXLNA, VEGFA, VIM, WFDC2, WIF1, XPNPEP2
Column: pone.0240418.s007.docx-0-Unnamed_1; pone.0240418.s005.docx-0-Unnamed_1
Caption: The biomarkers included in each panel are listed in the supporting information, in the **S1**  Olink Oncology II panel biomarkers.(DOCX)  Click here for additional data file

Genes (60): ADA, ARTN, AXIN1, BDNF, CCL11, CCL13, CCL19, CCL2, CCL20, CCL4, CCL7, CCL8, CD244, CD274, CD6, CDCP1, CDCP2, CSF1, CST5, CST6, CXCL1, CXCL10, CXCL11, CXCL12, CXCL5, CXCL8, CXCL9, GDNF, HGF, IL10, IL10RA, IL10RB, IL12B, IL13, IL17A, IL17C, IL18, IL2, IL20RA, IL2RB, IL5, IL6, IL7, IL9, KITLG, LIFR, LTA, MMP10, NGF, OSM, SLAMF1, SULT1A1, TGFA, TNF, TNFRSF11B, TNFSF10, TNFSF11, TNFSF14, TSLP, VEGFA
Column: pone.0240418.s006.docx-0-Unnamed_1
Caption: Olink Inflammation panel.(DOCX)  Click here for additional data file

Genes (76): ADA, ARTN, AXIN1, BDNF, CCL11, CCL13, CCL19, CCL2, CCL20, CCL23, CCL25, CCL28, CCL3, CCL4, CCL7, CCL8, CD244, CD274, CD40, CD5, CD6, CDCP1, CSF1, CST5, CX3CL1, CXCL1, CXCL10, CXCL11, CXCL5, CXCL6, CXCL8, CXCL9, DNER, FGF19, GDNF, HGF, IFNG, IL10, IL10RA, IL10RB, IL12B, IL13, IL17A, IL17C, IL18, IL2, IL20RA, IL2RB, IL33, IL4, IL5, IL6, IL7, KITLG, LIF, LIFR, LTA, MMP10, NGF, NRTN, NTF3, OSM, S100A12, SIRT2, SLAMF1, SULT1A1, TGFA, TNF, TNFRSF11B, TNFRSF9, TNFSF10, TNFSF11, TNFSF12, TNFSF14, TSLP, VEGFA
Column: pone.0240418.s008.docx-0-Unnamed_1
Caption: included in each panel are listed in the supporting information, in the S1 and **S2**  Olink Inflammation panel biomarkers.(DOCX)  Click here for additional data file

Paper: PMC7571712
